Paper: PMC4299600
Gene lists read by software from the paper's tables and supplementary files (Rummagene). Names were converted to human gene symbols, whatever the organism studied; row order is not kept.

Column: msb0010-0759-sd5.xlsx-Sheet1-Dataset_S4A_Human_orhtologs_of_the_yeast_NaCl_subnetwork_consensus_nodes_in_the_COSMIC_database
Caption: Supplementary Dataset S4
Genes (21): LPIN1, CSNK1D, KDM6A, DYRK1A, TCEA1, PFKL, JAZF1, FOXC1, STX16, MAP2K1, CHMP4B, MCM4, DDX6, YWHAE, POLR3B, GNAI3, TBP, SF1, XPA, DIAPH3, CALM1

Column: msb0010-0759-sd5.xlsx-Sheet1-Unnamed_2
Caption: Supplementary Dataset S4
Genes (29): PFDN5, CALM1, MAP2K1, YWHAE, TOMM70, NDOR1, DPH6, POLA1, SNRPB2, TRUB1, CAB39, ATPAF2, CYB5R2, PUS7, TCEA1, PFKL, ARPC2, TBL1XR1, CHMP4B, CORO6, GNAI3, JAZF1, HIPK3, IQGAP1, KDM6A, STX16, GLRX2, COG3, DYRK1A
